Source: Rummagene, which extracts columns of genes from supplementary tables. Genes are given as human symbols even where the study used another organism, and not in the table's order.

Genes (97): SCCPDH, SOS2, SKIC3, ACD, ANKRD34C, CDH26, RASSF2, CRHR2, CD200, MYL7, DEFA6, KRT17, ELF4, TMEM255A, TMEM270, MMUT, RALGAPB, CDK2AP2, PNPLA1, SNAI1, PSORS1C2, CLPB, INHBA, ZNF654, FSCB, RNF181, ZSCAN30, DOLK, ITGB2, SPTY2D1, HOXA1, RIPPLY2, NPC2, FBXO2, IL4, AXIN2, RFLNA, FOXD3, LRTM1, ZNF91, CDCA7, SLC39A14, GRPEL2, CBLIF, FNBP1L, PRKCQ, SH3RF2, LDHA, PEA15, C4BPB, LHFPL3, PIK3CA, CAV3, PPM1F, FEZF1, TRUB2, NT5C, OR6N1, HAPLN3, H3C3, PHYHD1, SPINT2, INPP5K, FPGT, B4GALNT3, ARG2, NUDT19, SERPINC1, SF3A1, TAS2R39, LYL1, PATL1, GXYLT2, DOCK2, PRODH, SPATA31A1, ACSM4, ZCCHC10, PRB1, KAT6B, FRMD4A, DGKZ, SH3RF1, LURAP1, PRRG2, CLK2, HLTF, USB1, KRT14, SPRR2E, MAF, ATP12A, SNRPC, C14orf93, MRPL58, BBX, NPY
Column: v1.xml-Table_1-Gene

Genes (98): CD200, RPL26L1, GGA1, IL4, MRPL58, PRB1, RBBP7, ESCO1, TRUB2, SALL3, DOCK2, PCMTD1, ZNF644, GXYLT2, LHFPL3, ZNF683, PRPF40A, VCF1, ITGB2, TUBA4A, LRTM1, CBX4, RGP1, RTN4, AKAP13, RIPPLY2, SMN1, FYTTD1, C4BPB, KIR2DS4, LHFPL1, FNBP1L, INHBA, DGKZ, KRTAP10-9, PFAS, MAGEA11, CDC42EP1, ZBTB11, EXOSC9, RASGRF1, C3orf80, SPINT2, UBR5, PATL1, MLN, ZNF91, FLT4, IRF8, OR2M4, KRTAP10-5, COQ8B, PIK3CA, SASS6, HAPLN3, CASP2, RAD21, FANCA, BCLAF3, RASSF6, CRB2, PMS1, LUC7L3, BAHD1, RHOB, CLK2, NOL6, LYL1, MLYCD, CAMK1D, SH3KBP1, RFLNA, PTPRS, MED9, CD207, FRMD4A, ATP12A, CAV3, FFAR4, VMA12, FEZF1, ELF4, CALML6, OR6N1, NEK4, EVI2B, MTDH, SPAG16, CDC42EP3, SOS2, NBN, ZSCAN30, CALD1, CYP2C9, TLR1, RGPD6, ABHD17A, TMEM109
Column: v1.xml-Table_2-Gene

Genes (78): CBLIF, RALGAPB, MAGEA11, NPY, MED9, FFAR4, RIPPLY2, ZDHHC4, PSORS1C2, COQ8B, PPM1F, RASSF2, ZCCHC10, ZNF654, ELF4, LYL1, SPINT2, RFLNA, TMEM270, ACSM4, TRUB2, CD207, SKIC3, TOX4, FOXD3, MLYCD, DGKZ, FEZF1, ESCO1, NPC2, LRTM1, INHBA, CLK2, CYP2C9, GAPDH, SPAG16, CD200, FBXO2, GXYLT2, ZNF91, FNBP1L, FRMD4A, RASGRF1, TMEM255A, HAPLN3, LHFPL3, ATP12A, PTPRS, SH3KBP1, FLT4, GRPEL2, CRB2, C4BPB, SPRR2E, OR6N1, ITGB2, SOS2, PATL1, SH3RF2, OR2M4, IL4, KIR2DS4, FPGT, PRRG2, MRPL58, PRB1, ANKRD34C, RNF181, INPP5K, CAV3, ARG2, DOCK2, ZSCAN30, RGPD6, SASS6, PNPLA1, PIK3CA, DEFA6
Column: v1.xml-Table_3-Gene

Genes (10): DOCK2, ARG2, SH3KBP1, INPP5K, DGKZ, PNPLA1, CAV3, PIK3CA, FNBP1L, RFLNA
Column: v1.xml-Table_4-GO_0030029_actin_filament-based_process; 13058_2026_2368_MOESM1_ESM.xlsx-Supplementary_Fig_5b_d_f-Unnamed_10

Genes (7): PIK3CA, ITGB2, SPINT2, IL4, NPY, ARG2, PPM1F
Column: v1.xml-Table_4-GO_0022407_regulation_of_cell_cell_adhesion; 13058_2026_2368_MOESM1_ESM.xlsx-Supplementary_Fig_5b_d_f-Unnamed_12

Genes (8): CAV3, PIK3CA, RALGAPB, FLT4, SOS2, DGKZ, IL4, RASGRF1
Column: v1.xml-Table_4-hsa04510_Focal_adhesion; 13058_2026_2368_MOESM1_ESM.xlsx-Supplementary_Fig_5b_d_f-Unnamed_28

Genes (16): GAPDH, RASSF2, PIK3CA, INPP5K, PPM1F, SH3RF2, DGKZ, FFAR4, CRB2, SPINT2, CAV3, INHBA, FRMD4A, IL4, CD200, FLT4
Column: 13058_2026_2368_MOESM1_ESM.xlsx-Supplementary_Fig_5b_d_f-Recurrence_rates_beyond_10_years_for_individual_genes_within_each_GO_KEGG_category_in_the_METABRIC_luminal_A_cohort

Genes (15): SOS2, PIK3CA, NPY, IL4, C4BPB, CD200, PTPRS, INHBA, ITGB2, ARG2, CRB2, FRMD4A, SH3KBP1, DGKZ, FFAR4
Column: 13058_2026_2368_MOESM1_ESM.xlsx-Supplementary_Fig_5b_d_f-Unnamed_2

Genes (8): SH3RF2, NPY, FLT4, FFAR4, INPP5K, CAV3, RASSF2, INHBA
Column: 13058_2026_2368_MOESM1_ESM.xlsx-Supplementary_Fig_5b_d_f-Unnamed_4

Genes (8): PIK3CA, NPY, ITGB2, DOCK2, LYL1, ELF4, IL4, DGKZ
Column: 13058_2026_2368_MOESM1_ESM.xlsx-Supplementary_Fig_5b_d_f-Unnamed_6

Genes (7): INPP5K, PIK3CA, ACSM4, CYP2C9, PNPLA1, MLYCD, DGKZ
Column: 13058_2026_2368_MOESM1_ESM.xlsx-Supplementary_Fig_5b_d_f-Unnamed_8

Genes (8): CD200, IL4, CLK2, FLT4, DGKZ, RASSF2, INHBA, PIK3CA
Column: 13058_2026_2368_MOESM1_ESM.xlsx-Supplementary_Fig_5b_d_f-Unnamed_20

Genes (9): MLYCD, GAPDH, PATL1, FPGT, PIK3CA, SH3RF2, INPP5K, IL4, CAV3
Column: 13058_2026_2368_MOESM1_ESM.xlsx-Supplementary_Fig_5b_d_f-Unnamed_22

Genes (5): KIR2DS4, ARG2, ITGB2, SOS2, PIK3CA
Column: 13058_2026_2368_MOESM1_ESM.xlsx-Supplementary_Fig_5b_d_f-Unnamed_30

Paper: PMC13786611
